Paper: PMC7902030
Source: Rummagene, which extracts columns of genes from supplementary tables. Genes are given as human symbols even where the study used another organism, and not in the table's order.

Column: Table_3.xlsx-Cluster_2_Microglia-Symbols
Caption: Click here for additional data file
Genes (237): ABCD3, ABHD15, ABHD6, ADGRG1, ADRB2, AGA, AGO1, AKIRIN2, ALG5, ANG, APOM, ARHGAP22, ARHGEF40, ARID3B, ARMC5, ASAH1, ASB10, ATP6V0A1, B3GALNT1, BCL2L1, BHLHE41, BLNK, BMP2K, BTBD6, CABLES1, CAPN3, CARD6, CASP8, CCR5, CD164, CD276, CD34, CDK5R1, CHMP1B, CHST7, CLASP2, CLDND1, CLSTN1, CMTM6, CNOT8, COL27A1, COMMD8, CRYBA4, CRYBB1, CSF1, CST3, CTC1, CTSF, CTTNBP2NL, CXXC5, DAGLA, DAGLB, DCBLD2, DDAH2, DTX4, DUSP6, ECSCR, EEIG2, ELK3, ENDOD1, ERF, ERGIC3, EXTL3, F11R, FAM110A, FAM167B, FAM3A, FBRSL1, FCHSD2, FIZ1, FMNL3, FRMD4A, FSCN1, GAL3ST4, GALNT10, GCNT1, GEM, GGCX, GOLM1, GP9, GPR146, GPR34, GPR84, GTF2H2, HACD3, HAVCR2, HEXB, HK2, HPS4, HS1BP3, HSPB3, IFNGR1, IL13RA1, IL4I1, IL6ST, ITPRIPL1, KBTBD2, KCNK6, KCTD12, KLHDC8B, LBX2, LDHB, LHFPL2, LPAR6, LPCAT3, LRRC3, MAML2, MAN1A2, MAT2A, MED7, MEF2A, MEF2C, MFAP3, MLPH, MPI, NAA35, NAV3, NCKAP5L, NPNT, NUAK1, OAF, OLFML3, OPHN1, ORAI1, P2RY12, P3H2, PAG1, PAPSS1, PAQR7, PCDHGA1, PCDHGA10, PCDHGA11, PCDHGA12, PCDHGA2, PCDHGA3, PCDHGA4, PCDHGA5, PCDHGA6, PCDHGA7, PCDHGA8, PCDHGA9, PCDHGB1, PCDHGB2, PCDHGB4, PCDHGB5, PCDHGB6, PCDHGB7, PCDHGC3, PCDHGC4, PCDHGC5, PDE3B, PFKFB3, PHYHD1, PICALM, PLAU, PRKAB1, PTPRA, PWWP2A, RAPSN, RASAL3, RASGRP3, RDH14, RGS2, RHOB, RHOH, RILPL1, RNASE4, RNF139, RNF215, RPTOR, RTN4RL1, SALL1, SALL3, SCAMP2, SCOC, SELPLG, SERINC1, SERINC3, SERPINE2, SERPINF1, SFT2D1, SFT2D2, SGCE, SIPA1L2, SLC24A3, SLC29A3, SLC2A5, SLC35B2, SLC38A12, SLC38A7, SLC39A4, SLC46A1, SLC46A3, SLCO2B1, SMAD7, SMAP2, SNN, SOWAHC, SOX4, SPARC, SPATA13, SPNS3, SPSB1, SRGAP2, SRPRB, ST3GAL6, STING1, SYNGR1, SYT11, TANC2, TENT5C, TGFBR1, THRSP, TLR7, TMED7, TMEM100, TMEM101, TMEM119, TMEM135, TMEM175, TMEM204, TMUB2, TNFAIP1, TPST2, TREM2, TSPAN14, TSPAN18, TSPAN7, UBE2J1, UPK1B, USP2, VHL, WHRN, YIPF5, YTHDF2, YWHAH, ZNF260

Column: Table_3.xlsx-Cluster_4_Intestines-Symbols
Caption: Click here for additional data file
Genes (90): ADGRG5, ADH1A, AGR2, ANTXR2, ATP1B1, BSPRY, CCDC102A, CCL17, CD4, CD74, CDH17, CDHR5, CDX1, CHCHD10, CIITA, CLCA4, CLDN3, CLDN7, CREB3L1, DMBT1, EID1, ELF3, EPCAM, FAM3D, FCGBP, FGL2, FXYD2, GMDS, GNA11, GPA33, GPX2, GUCA2A, HAO2, HMGCS2, HNF4A, HOXB13, HSD11B2, HSPA1L, INSL5, JAML, KCNN4, KLF5, KMO, KRT18, KRT8, LAD1, LGALS4, MAPK13, MMP12, MMP13, MS4A7, MUC13, MUC2, MYO1A, NR1I3, PEBP1, PHGR1, PPA1, PPP1R1B, PRR15L, PTPRF, PYY, RAB25, REG4, RNF186, RUNX3, S100A14, S100A16, SCD5, SELENOM, SFN, SLAMF7, SLCO3A1, SPINK4, ST6GALNAC6, STAP1, SVBP, SYCN, TFF3, TGM3, THBS4, TMEM45B, TMT1B, TNIP3, TSPAN1, TSTD1, VIL1, WFDC2, ZG16, ZMYND15

Column: Table_3.xlsx-Cluster_5_Monocytes-Symbols
Caption: Click here for additional data file
Genes (89): ABCA7, ANAPC5, ANP32E, ASF1B, ASS1, AURKB, BIRC5, C3, CCNA2, CCNB2, CCNF, CD177, CD300LG, CDC20, CDCA3, CDCA8, CDKN2D, CDKN3, CDT1, CEBPE, CENPA, CENPM, CKAP2L, CNN2, CTSG, DDX39A, DERA, E2F2, ETHE1, F13A1, FAM107B, FBXO5, FCHO1, GALNT9, GAPT, GPR141, H2AC11, H2AC12, H2AC13, H2AC15, H2AC20, H2AC21, H2AC25, H2AC4, H2AC6, H2AC8, H2AX, H2AZ2, HAAO, HMGB2, HP, ITGB7, KCTD20, KIF22, LILRA6, LMNB1, LRWD1, LTB4R, MCM5, MCM6, MCM7, MKI67, MPO, MXD3, MYO1G, NAPSA, NCAPD2, NDRG1, NECAP2, PKMYT1, PLAC8, PLK1, PNKP, POLD1, PPM1M, PPP2R5A, PSMB3, RACGAP1, RBM38, RFLNB, RRM1, SELL, SIVA1, SPC24, TACC3, TOP2A, TTC7A, UBE2C, UPB1

Column: Table_3.xlsx-Cluster_6_Lung-Symbols
Caption: Click here for additional data file
Genes (86): ABCG1, ABHD5, ACOX1, AFAP1, AGER, ALDOC, ANKRD13B, ARL13B, ATF5, ATP10A, ATP6V0D2, C2CD2L, CARD11, CD2, CH25H, CHI3L1, CIDEC, CISH, CLDN5, CLEC16A, CLMN, CORO2B, COX6B2, CPNE5, CPNE8, CTSK, DUSP5, F7, FABP1, FFAR2, FLT1, FLVCR2, GAL, GPCPD1, GPNMB, HDAC4, HSD3B7, IGFLR1, INMT, IQSEC1, KAZALD1, KCNA3, KCNN3, KLHDC4, KRT79, LMNA, MCOLN3, MGP, MMP19, NCEH1, NET1, NR1D1, NR2F1, OLR1, PATJ, PERP, PEX11A, PEX16, PHLDA3, PPM1J, PRKAR2B, PRR5L, PSEN2, PTPN12, RAB44, RUFY4, SCGB1A1, SEC14L2, SFTPA1, SFTPB, SFTPC, SH3TC1, SLC39A2, SLC6A4, SLC7A2, SLC9A4, SPEF1, SPP1, TMEM120A, TMEM138, TMEM154, TMEM216, TRIM29, TRIO, UCP3, VAT1

Column: Table_3.xlsx-Cluster_7_PM-Symbols
Caption: Click here for additional data file
Genes (74): ACACA, ACLY, AFDN, ALOX15, ANKRD33B, AQP9, ARG1, ARHGAP29, ARMC2, BCAM, CALML4, CAPN5, CCDC85B, CDAN1, CGNL1, CLEC4D, CRYL1, DHRS7, DPYSL3, EDNRB, ELOVL5, EVI5, F5, FAM20A, FAM20C, FAM43A, FBXW7, FGFR1, FLNB, GARNL3, GATA6, GBE1, GFOD1, GPRC5B, HAL, HDC, HGSNAT, ICAM2, IRF2, ITGA6, ITGB1, KANK2, LANCL1, LRG1, LTBP1, MBD1, MFSD6, NBEAL2, NT5E, NTNG2, PADI4, PELP1, PIK3C3, POLR3GL, PPP3CA, PRG4, PTGIS, PTGR3, RALGAPA2, RRAS2, SEC22B, SELP, SERPINB2, SLC61A1, SNX2, SPATA6, ST8SIA6, TGFB2, THBS1, TIAM2, TOX2, UAP1, WNT2, YEATS4

Column: Table_3.xlsx-Cluster_11_KC-Symbols
Caption: Click here for additional data file
Genes (43): ABTB3, ACKR5, ADCY4, AHSG, ALB, AMBP, APOA1, APOA2, APOC1, APOC3, APOC4, APOH, CD207, CDH5, CLEC4F, CLEC4G, EHD3, ERG, FGB, FGG, FLT4, FOLR2, GC, GNMT, GPIHBP1, GSTA3, HPD, HPX, ID3, MAP3K8, NFKBID, NPR1, OASL, RBFOX3, RBP4, RCAN1, RNF31, SERPINC1, SMAD6, TTC36, TTR, VSIG4, VTN
